Gene lists read by software from the paper's tables and supplementary files (Rummagene). Names were converted to human gene symbols, whatever the organism studied; row order is not kept.

Genes (19): CFLAR CTSC DDHD1 DHX8 EIF3K ENO2 ODF2L PABPC1 POP4 RPL27A RPLP0 SAT1 SMS TMEM212 TOR1A UBAP1 XIAP XRCC2 ZNF197
Column: ijbms-16-675.nxml--Official_symbol
Caption: By DNA sequence analysis of differentially expressed TDFs 22 known genes could be detected (**Table 2**)  Summary of cDNA-AFLP analysis resultsDHX8ODF2LTOR1AIP2 (LULL1)CTSCHSP90AB2PUBAP1ENO2DDHD1CCDC144BRPL27ATMEM212XRCC2SAT1SMSXIAPZNF197EIF3KMTRNR2L1CFLARPABPC1TOR1ARPLP0POP4

Paper: PMC3700041
